Paper: PMC11865080
Gene lists read by software from the paper's tables and supplementary files (Rummagene). Names were converted to human gene symbols, whatever the organism studied; row order is not kept.

Column: Table2.docx-0-Target
Genes (13): AKT1, BCL2, CYP2E1, FLT3, HDAC9, HSP90AA1, IDH1, IDH2, JAK2, MAP2K1, NFKB1, SMO, TMPRSS11D
